Gene lists read by software from the paper's tables and supplementary files (Rummagene). Names were converted to human gene symbols, whatever the organism studied; row order is not kept.

Genes (17): ZFP36L2 GLUL TSC22D3 RPS15A THEMIS2 SMIM3 DDIT4 LAPTM4A RPL19 CXCR3 RPS2 CYFIP1 AREG CLN8 CXCR4 SOCS1 PRTN3
Column: 41421_2022_417_MOESM9_ESM.xlsx-pDC-Supplementary_Table_S8_DEGs_of_plasmacytoid_dendritic_cells_pDCs_before_and_after_G-CSF_administration
Caption: of immune response (TSC22D3 and SOCS1) in G-BM (Supplementary Fig. S4c, d and Table **S8**)  Supplementary Table S8

Genes (710): SNRPD1 FCMR CTSF CST3 MRPL20 CD36 LHPP SEC61G JCHAIN P4HA2 TPM4 ANAPC11 CEACAM4 AURKAIP1 PPIB UQCR10 LAPTM4B MTDH ARPP21 SRP9 NPM3 PDIA6 SLC44A1 FABP5 NME4 S100A4 HNMT TRIB2 VPREB3 RNASEH2C MRPL51 RBM38 CD79A UBB COL6A2 CD44 PSMA7 UCP2 FOSB CRHBP DDX5 ATP6V1G1 SMIM3 ADA CD72 UQCC2 CAVIN1 LCP2 MZT2B CPPED1 HLA-DQB1 CANX ZNF593 PBX1 CNIH4 MMP2 OAZ1 ANXA3 RNASE3 NPDC1 BLVRB JUN SVOPL TIMP1 MDM2 APOC1 SMIM10 NRIP1 CALM2 POLA2 BIN2 LST1 SLIRP NDUFAB1 TPM1 MRPL12 CD9 VAMP8 SOCS3 ARID5B SNRPG ZFAND6 SERPINB12 TXNIP PSME1 EGFL7 BST2 PSMB8 H2AZ1 NPR3 PLD4 COX7A2 SRM HPGDS LTBP1 ARHGDIB MLXIP TAGLN2 EIF4A2 SPINK2 SMC4 CTSG VDAC1 EIF5A CD99 ID3 JUP CCNG1 MAP1LC3B NR3C1 EZR EIF4EBP1 LAPTM5 STMN1 RASD1 CHID1 CD164 PTMA NDUFAF8 LYST MPO H1-0 HBA1 RUFY1 NDUFS7 FBXO7 HEBP1 GSTO1 CITED2 VAT1 LAT2 FAM178B COX6B1 MXD3 SSR4 EEF1B2 TMEM263 DBN1 CDKN2D CYTL1 ALOX5AP MINPP1 TLE4 CYFIP2 ANK1 FKBP11 HACD1 CD24 STOM QRSL1 ILK BCL11A PDCD4 POLR2L FBXW7 PTGER4 SEC11C YPEL5 CEBPA CTSC EIF3E CASP3 PHTF1 RPS4Y2 MGST1 ACTG1 UHRF1 ZMYND8 AKAP19 SERPINB11 MLEC TNFSF10 RGCC NINJ1 PRSS57 COMMD6 NKG7 ADD3 RNASE2 GLRX DUSP1 CLEC11A MPL CLEC2B AKAP1 SERPINE2 ZFP36L1 COX5B MRPS34 CD84 AGTRAP RGS18 MAD2L2 C1QTNF4 SH3BGRL3 ZNG1E PDLIM1 SDF2L1 CST7 HDHD3 TSPAN2 COX8A TNFAIP3 CSRNP1 CLEC12A EMP1 SSR3 FKBP2 AHDC1 NDUFB2 NDUFS6 MYBL2 ELANE ATP1B3 ANGPT1 B4GALT5 ALDH1A1 EVI2B SUSD3 JAML SLC39A8 MPP1 TKT REXO2 TMSB4X MLLT3 FERMT3 SH3KBP1 S100A11 COX17 TPT1 WASF2 SMAD1 PSMA6 RGS10 BIRC3 MPIG6B SSR1 TMEM147 H1-2 PMAIP1 GADD45GIP1 ATP5ME RPN2 DDIT4 MZT2A SH2D4B GNAQ NDUFS5 AREG SLC38A11 NDUFB8 PRKAR2B HSP90B1 HSPE1 GABARAP TBC1D10C SERF2 TUBA4A PPP1R15A CD52 MT-CO1 CYGB GPI TOMM5 LRRC70 RRM2 MRPL23 CPA3 S100P TMED3 HLA-DMA DAD1 RAG2 CLIC1 RAN CFD TSPO S100A6 AP2S1 SELENOP SLC75A1 TSPAN32 MME PDIA4 HGF HMGN2 CD74 ELK3 HMGB2 SRGN SLC38A1 PAIP2 HNRNPA3 PPP3CC SOX4 MAP7 TPI1 MRPL41 FLI1 RCSD1 H2BC12 CSF1 ESD PTPRC DUSP6 LRRFIP1 CSF3R SLPI CCNI FAM174C CSTA TESPA1 AZU1 BEX1 SNRPF CYBA HEMGN RASGRP3 UBC ZNF22 MICOS10 APBB1IP CCND3 MRPL33 RCN2 EMP3 NAA38 RPL31 ATP5MF COPS9 AVP SOD2 TCF3 GFI1B PTGS1 EBF1 DUSP26 ATP2B1 CASP4 HPS4 GLIPR1 ATP5MK NUCB2 GIMAP7 ATOX1 PXDN HLA-C TIMM13 CTNNBL1 CALR SOS1 LTB CA2 SRSF5 HSPA5 TLE1 BACH2 HSPB1 RNF181 PDZD8 PLLP IFT25 RAMP1 HERPUD1 UBE2F CORO1A SNX21 UBXN1 CRELD2 ATP5MJ HLA-B PSMB9 MZB1 MDK BAALC GYPC CLEC9A MKKS MRPS12 MPST DEFA4 HLA-E P2RX5 H3-3B TFR2 NOP53 CCDC107 AKAP12 TMEM258 TXN MBOAT7 DNTT HMHB1 RAB13 SPCS3 GMPR CLU FYB1 TUBA1A MDM4 PTMS CDK6 AKR1C3 PTPN6 ISG20 NRGN KRTCAP2 FARSA AK1 RANBP1 CYSTM1 MKI67 IFITM3 LIMD2 TP53INP1 SELP CCN2 SELL HLA-DRB1 TXNDC17 UBL5 EREG ENO1 IGLL1 RPL22L1 DLK1 CD53 UROD DNPH1 PSMB3 NEIL1 LYZ RPA3 AGPS TCF4 SERPINB1 ATP6V0B SYPL1 DTD1 TGFB1 NDUFA11 GCSAM PLAC8 MYLK CRIP1 NECAB1 NME1 TSC22D1 NDUFA13 HLA-DRB5 ROMO1 EAF2 TNFSF13B MEST MGLL GSTP1 ATP6V0A2 DDAH2 HLA-DPA1 LMAN2 ELOB DDX51 RAB32 SELENOM SF3B5 PTPRE CA1 MIF PPP1R14A SON PFN1 CLN8 STAG3 MYC BEX2 H1-10 CIRBP IRF1 PNISR LCN6 CXCR4 CAT RHOC TSC22D3 ZCCHC7 YBX3 MT-ND2 HDAC7 SPI1 CHCHD2 GMFG DCK RUBCNL LEF1 CLEC2D TESC MED12L GSDMD SRP14 ARID5A GNG11 PLEK PRDX2 ABRACL MMRN1 SIAH2 CMTM5 CALCOCO2 MEF2C TIMM8B RAP1B NPY MS4A3 NDUFA1 HNRNPK BTG2 TMEM243 FOS RPN1 LRRC59 FAM117A CTSA DEFB1 MANF TSPAN14 GUCY1A1 CD69 SOCS2 STXBP6 BEX3 ATP5IF1 PAX5 STRADB ATP5MC1 CLEC3B CEBPD DEPTOR VCL NANS PRDX5 EPCAM CTSD TMEM14C PLIN2 TLN1 CARHSP1 CDKN1B ITPKA SURF4 PNPLA7 TPST2 MYDGF MNDA PLK2 DNAJB11 GAPDH SERINC5 CIB1 NFIA PKM POU2AF1 LAMTOR2 LXN MPPED2 GATA2 TRAPPC5 CEBPB HNRNPA0 FHL1 UBE2D2 SH3TC1 KLF10 TALDO1 MARCKSL1 PRDX1 FTH1 BLNK ZFP36L2 HMCES MAX ATP5F1D FXYD5 RNF130 S100A10 RHAG ITGA2B HMGB1 COX7B DPM3 NDUFC2 ANAPC16 EVL MCL1 TMED10 RSU1 CCDC81 ANXA1 BTG1 SEC61B SUN2 AIF1 KIF2A HLA-A CD79B IGFBP2 ARPC1B ATF3 ANXA2 KDELR2 NFKBIA RBPMS P4HB SMIM31 HNRNPA1 EMCN TMEM14B LAPTM4A NCOA7 CFH XBP1 PSTPIP2 HLA-DRA LIMS1 NICOL1 FHL2 GCA PKIG TNNT1 SPCS2 CALHM6 ACTN1 FCER1A P2RY14 RPL4 GBP2 SMIM24 DDX21 GNG7 PDIA3 CAVIN2 CD37 EEF2 DEPP1 FTL NAP1L1 HOPX PRTN3 CNRIP1 ARPC5 NDUFB9 TM4SF1 HMGB3 GGTA1 CMTM8 ITM2B PTPRCAP ZFP36 NDUFB11 SUPT4H1 CD19 TRAPPC2L CDK2AP2 TRAM1 HLA-DPB1 RAG1 TOP2B UQCR11 PAG1 RARRES2 DBI CMTM7 CSGALNACT1 HLA-F VIM HBA2 SLC40A1 FHIT KLF1 IL1B FAM43A VAMP2 GPX1 MPC2 RHOA GGH SMIM1 MYCT1 RBM39 PPP1CA HSBP1 ICAM3 B2M MT1X PRKCB PPP1R18 KCNH2 PIK3AP1 PLXDC2 A1BG AHSP PDIA5 GATA1 NPW PET100 ACY3 VPREB1 UQCRQ PHPT1 TMSB10
Column: 41421_2022_417_MOESM3_ESM.xlsx-degs_prog_Cluster-Supplementary_Table_S2_DEGs_among_different_subclusters_in_hematopoietic_stem_progenitor_cells_HSPCs
Caption: (GMP), megakaryocyte-erythrocyte progenitor (MEP), erythrocyte progenitor (ErP), megakaryocyte progenitor (MkP) (Fig. 2a–c; Supplementary Table **S2**)  Supplementary Table S2

Genes (1220): GGA2 EVL CX3CR1 EVI2B CISD1 NUP214 CAPZB SLC11A1 CMTM3 MATK PSAP SOD1 COX7A2 RNF149 LIPA CDC42 TNFRSF14 CTSL CD300A ATP1A1 MIDEAS CCDC85B DSTN SLC25A51 DECR1 MAT2A LAIR1 SELENOS DUSP1 NACA TSC22D1 CLC CENPF HERPUD1 SUB1 ISG20 GYG1 PRXL2A B4GALT1 LY96 NAP1L1 HNRNPU CLEC11A MTDH PFDN4 HSPD1 HOPX DYNLT1 EIF1 SUPT4H1 SEC61G ARPC5 ADGRE1 PGLYRP1 PPP1CA BST2 CLEC2B BRD3 TMED10 COPZ1 AEBP1 RAB24 SMIM3 RPS5 PARK7 DEFA1B ENSA CCDC186 LGALS2 H2BC21 VIM S100A6 LRRC26 UBE2C RPL7 G3BP1 ETFRF1 MT-ND1 ARL6IP5 RGS21 CD300E CLEC4E TUBA1B MRPS18C NPM1 ARHGDIB RPS15A S100A8 GPR183 MRPL41 ACTG1 PARP10 RAB8A EIF4A3 SLC38A1 WARS1 TMEM123 AMD1 CYSTM1 RPL14 IFT57 MT2A KIF22 DUSP12 TYMS UNC93B1 ACTB FCGR1A BEX1 TIMM13 CXCR4 UBL7 KCNE5 CASP4 STT3A TMEM176A AHI1 COX6C MDM4 EGR1 ATP1B3 ICAM4 UBE2L6 BTF3 RNASE3 BCL2A1 RPL19 CLEC4C BID CD36 ZFP36L2 CXCL8 YBX3 CEBPB PDLIM1 GSTO1 SMIM14 TNFAIP3 PLIN2 RAC2 IL16 ARL5A CD53 CD164 CD79B CAPG RPS27 RGS2 EIF3E APLP2 MMP8 PLBD1 LST1 C5AR1 MS4A6A DUT ITGB7 LY86 B2M CTSH GNL3 PTPRE KCNA5 RANBP1 P2RY14 RPL35 PLP2 HMGB2 TRAPPC2L AHNAK RPL9 HINT1 SURF4 CREB5 VEGFB LARS1 CR1 CHCHD2 OST4 CHCHD7 CD55 FYB1 CD52 GPBAR1 LILRB2 SNX2 RGS19 SLC44A1 PLAAT3 RHAG DMAC1 HS3ST3B1 BEX2 MKKS ELAVL1 H1-10 PPP1R14B CXCL2 LSM5 KDELR2 MDK NDUFA12 RPL5 HMGA1 FLT3 MPO UBE2E2 CYB561A3 ADM PTPRC SNRPG LSM7 SLC2A3 RGS1 LAMP5 MT-CO3 CD59 RASD1 SERPINA12 OAZ1 TXN TNFRSF21 FCAR CTSB MMP9 OCIAD2 MEF2C S100A9 TRAF4 S100A4 SYNGR2 PPDPF SPCS1 IRF2BP2 CKS1B ELANE SOX4 TREM1 TAP1 GADD45GIP1 CHST2 DDAH2 SEC11C SYTL1 MLF2 NREP UBE2K SNRPD3 PECAM1 LDLRAD4 FERMT3 RPL41 ATOX1 ERCC1 CYBB AIF1 TNFRSF8 TMEM134 FAM107B HBB APOBEC3G ITM2B SEC62 ATP5F1B POLD4 SPINK2 LAP3 RPA3 HLA-B AIMP1 LTA4H TBCB NUCB2 PPM1N CD68 DUSP11 BIRC3 ADGRE2 HLA-DPA1 YPEL5 NASP MS4A3 PTMS RPS7 NDUFB8 GNG2 NGLY1 RPL3 TRAPPC1 FCGR2B SEL1L3 TYROBP HSPE1 GAPT RPS2 VPREB1 RPL23A ACAA1 TOMM5 CEACAM8 EMP3 CYP1B1 XBP1 RPS25 ARL6IP1 VMO1 CLEC7A PTPRCAP IFIT3 PNISR VMP1 IL1B FAM162A HLA-F MYL12B RPS23 SNX9 UQCC2 ALPL STXBP2 ATP6V0E1 OSCAR LDHB NCF2 EEF1B2 GIMAP4 CHCHD10 ZC3H13 EIF3A C1QTNF4 SAMSN1 BCL11A CXCR3 SDF2L1 HNMT RPL31 ELOB HLA-DRA ATG101 CDCA7 ZFP36 NPW GBP2 ASGR1 RPL15 TSC22D3 ACTN1 RAN SLC44A2 SNRPE RNH1 RPL11 ABI3 PCGF5 ATP6V1F CLEC4A ITGA2B H2AJ TYMP ZFAT MT1X SIDT1 MARCKSL1 DNTT EIF3D AKR1B1 BRK1 MRPL1 MTSS1 BPI IGLL1 CXCL16 CASP12 OLFM4 PAIP1 RACK1 LZTFL1 AP1S2 MRPS6 ABCA13 LSP1 OAZ2 ARL2 AIG1 S1PR4 CDK1 SDCBP TOP2A PLAC8 S100A10 S100A11 CEACAM1 EIF3J PRKCB RPS8 IER2 DRC1 P4HB ACSL1 CTSS C1orf162 DUSP6 SPIB SRSF5 NOP56 CCDC167 FAR2 KBTBD11 ATP5MK SSR1 HES4 RPL34 RPS17 CDA TBL1XR1 GNG7 ZFP36L1 PROC CIB2 CD24 GYPC JPT1 CCNG1 PSMB9 POLR2L ESF1 IMPDH2 REPIN1 LYPD2 ARL4C NUSAP1 HMGN2 PHB1 ABRACL ARMH1 RBP7 C12orf57 CEBPD RPL7A CST7 HIGD2A ATP2A3 TSPAN13 SELL ATP13A2 SMIM24 DEK CCDC50 RNF181 ARPC3 TMSB4X RPS19 CYTL1 DCPS PADI4 CD300LF MAP1A APOBEC3A SVIP LDHA PTMA NDRG2 CEACAM6 DYNLL1 KPNA2 CCL3 ARPC2 RNASEH2B FOS TBCC SERPINF1 NUDT1 ZDHHC4 ID2 ST3GAL4 TUBB6 NDUFA13 HNRNPA3 RUNX2 LBR CST3 RAB32 RPL38 IRF8 NUDT16 INSIG1 MYCL RPN2 PILRA UFM1 VAMP5 RPS3 BIRC5 ATP5F1C CD37 MCL1 GPX1 IGFLR1 NDUFB2 S100P G0S2 HLA-DPB1 TMEM87A CSTB B4GALT5 C19orf38 SEC61B SNRNP25 CCT2 MRPS21 PAK1 SUSD3 IRF9 NRG1 RHOG MT-ND2 GZMB RHOC CDK6 DEFB1 GTF3A APEX1 COMMD6 PHPT1 WASF2 SPI1 RNASE6 GCA HLA-A FGR MYO1G IGFBP7 USF2 ALOX5AP CRISP3 PTGES3 MS4A7 CASP1 CD14 NINJ1 SIGLEC10 RPS6KA4 PPM1K PRELID1 TASL TBXAS1 ANXA3 MZT2A ITGAM DRAP1 CUX1 IRF4 IL3RA HMOX1 BIN2 FCER1G SLC25A6 NR4A1 IDH2 MGST1 FCN1 FKBP2 HADH IFITM3 CORO1A SPCS3 RPL22L1 RPL36 CCL4 CCNB1IP1 KLF6 PPP1R15A PIM1 GUK1 FABP5 UHRF1 C1QBP PRTN3 RPL10 TFDP2 RIPOR2 DDOST TFRC RPL13A RGCC LAGE3 MEGF9 JAML ENHO UCP2 EGFL7 IMMT TCF7L2 FCER1A WAS HSPA8 PPP1R14A LY6E SLC2A5 TIMM8A LGALS1 IRF7 RPL12 ZFAND5 ADA2 TMEM14A RNF144B LAPTM4A CHID1 SELPLG CALML4 SPNS3 CPNE3 AXL BEX3 MPC2 SIT1 SAT1 RETN FLNB SLPI RPL39 NACA2 PLAAT4 ODC1 NDUFB4 SMAP2 RHEX COX7B RHOB MZB1 ROMO1 PA2G4 CFL1 ITGB2 EIF5B IDH3A PTCRA MZT2B MIF4GD NOP53 JAGN1 PHF5A YBX1 NDUFS3 SNRPF PSMB3 CLIC3 TMEM167A CD320 SNX3 IFI30 BBX DPP7 HLA-DRB5 PSME2 CSKMT TMEM258 GRINA TUBB CAMK1 IFI6 DCUN1D5 VSIR PAXX RAB7A NLRP3 SLIRP NFKBIA BTG2 CD99 CYTH4 SCAF11 MDH1 IL18 AGTRAP ICAM3 CDCA7L TCF4 TNNI2 RPS14 CD93 CPVL SCARB2 RPS20 SCAMP5 CCR1 MLEC CD74 ANXA5 MIF HIGD1A ASIP ASAH1 SERPINA11 BLVRB ABHD15 NNMT SSR2 GIMAP7 CHI3L1 TACC1 UNC119 SRSF2 THEMIS2 HSPA5 CRYM GABARAP EPHB1 FAM110A CCND2 THBD HLA-E TNFRSF1B PDLIM2 RPL29 MSN SRP14 EMC7 FKBP11 BIN1 RAB5C HLA-DRB1 VCAN UBE2J1 RNASET2 STK17B RPS28 MARCO ADGRG3 PRKDC CAT PDCD5 RARA TFF3 PNN PTPRS ANXA1 DOK2 VASP CTSG MAN2B1 SF3B6 ICAM2 CDKN3 LILRB4 ARG1 KLF4 LAT2 HLA-DMA EIF3H HP AREG MYL12A MLC1 TSPO SCT CRIP1 ANP32B DDX21 H2BC12 PRMT1 COL17A1 CD1C VAMP8 SUSD1 TRAF3IP3 PSMA6 CIRBP CRELD2 RPL6 RPS4X BNIP3L CAPZA2 RPS18 UGP2 NDUFA1 RNF11 TSPAN3 PFKFB2 SCN9A CYC1 TOB1 CAMP CITED2 FAM32A LPXN SH3BGRL3 HCLS1 FTL STX7 PTPN6 ATRX IFITM1 STT3B FUT4 RPL32 TMSB10 PACSIN1 MAFB CD163 FCRLA MCEMP1 PPA1 PSMB7 TSPAN2 VAMP2 ZNF703 GSDMD EIF1AX FGL2 SET FKBP1A SERPINF2 NPC2 CALM2 TUBA1A CFP RPSA TMEM176B PCLAF HSPA1A CD4 SIVA1 CFD PTGDS AZU1 TRAM1 UAP1 FXYD5 VAT1 LGMN RPL7L1 RPS3A TTC3 HSP90AB1 UBE2D2 HNRNPA1 RTRAF RGS11 GASK1B GPSM3 HLA-DMB LIME1 SARAF MYB DPM3 ISG15 QPCT SHD LTF CLEC10A FTH1 DAB2 ATP5PF S100A12 SNRPD1 TUBA1C AKR1C3 NME1 ADA OAS1 FUT7 MICOS10 SMCO4 FPR2 SPCS2 RPL30 PAG1 RPL37 SMIM5 SRP9 GLO1 UQCR11 TLE5 RPS12 SULT1A1 SOCS3 LILRA4 ZNF706 CPPED1 ANAPC16 NDUFAF8 HCK PCNA GCH1 PM20D2 RABGAP1L CTSC RPLP1 SUPT16H PEBP1 RNASE2 ATP5IF1 FPR1 MPEG1 MARCKS CSF1R DERL3 BTG1 LYN SSB COTL1 DDIT4 RRM2 ANXA2 MRPL51 CARHSP1 GADD45B TUBB4B NPM3 EEF2 MRPS15 GLIPR2 GLRX CNIH4 LILRA1 MAP4K1 NDUFC2 LAPTM5 SMARCB1 DEFA4 SOCS1 ORM1 NAA38 PRSS57 C12orf75 MRPL20 ANXA11 UBE2S TCL1A ATG3 TM7SF3 BRI3 ANKRD12 CD1D TAGLN2 SCPEP1 LCN2 HSP90AA1 RPL18 PDIA4 SYNGR1 TMED9 TIMP1 ZNF428 ATP8B4 EVI2A EEF1E1 TBC1D10C TNFSF10 GAS6 EEF1G RAB10 TESC UQCRH CDKN2D SERPINB1 EIF4A2 TRABD CCDC34 IL2RG FCGR2A HNRNPH1 PTP4A3 NOPCHAP1 SERPINA1 NUCKS1 MNDA CARD16 PSIP1 H2AZ1 TXNIP BAALC KRTCAP2 CNPY3 CYRIB PDIA6 SH3BGRL SSR4 AQP9 EPSTI1 A1BG UPP1 STMN1 IRF1 NDUFB11 PFN1 PNRC1 TSTD1 HSPA9 ADGRE5 SCRN2 MSRB1 FCGRT GGH TMIGD2 GRN MYD88 CLEC12A CSTA RGL4 TIMM17A C1QA DBI TMPO NCOA7 SOD2 SF3B5 NAGK CD47 MRPL12 IFITM2 CD86 DNAJC4 HLA-C ACOT13 RPL37A GPI CANX ARPC1B AP3S1 SEC63 SRPRB IFNGR1 CD2AP SLC31A2 UBXN1 SSR3 PRDX4 NIBAN3 KCTD12 APH1A RPSA2 OPN3 POU2F2 PRDX1 MYL6 ATP6V0C SLC7A7 LILRA5 CD34 PPIB MAPKAPK3 RPL18A MED13L GIMAP1 PCOLCE2 LGALS9 HSPB1 EIF3B SMPD3 MYC ARF1 MAPKAPK2 RGS22 SIDT2 CD44 HMGB1 CALR GCSH RASSF5 RUBCNL IRF2BPL CD83 PARP1 UQCRFS1 ST6GALNAC4 LGALS3 EEF1A1 SCIMP LMAN1 NDUFAB1 PTTG1 MYBL2 SERBP1 ADISSP HSPA1B SLC2A6 CYTIP LIMD2 JUNB EDEM1 TNRC6B HSP90B1 ALDOA ANP32E NFKBIZ SLC3A2 CKS2 MANF BCL7A MXD1 FEZ2 NKG7 HLA-DQA1 CTNNAL1 RPN1 SATB1 TMED3 ESD C3AR1 H2AZ2 COPE NUDT8 ZNF593 DNAJB11 RPLP0 DUSP5 NDUFV2 TPPP3 CALHM6 GSTK1 TPM2 HNRNPA1L2 NAMPT UQCRQ TCIRG1 BLNK GSN NAAA UGCG PIGP LUC7L3 LILRB1 TSPYL2 UQCR10 NAPA TGFBI CBFA2T3 OFD1 TK1 RABAC1 PARVB SLC7A5 FCGR3A ADI1 HLA-DQB1 DHRS7 TCEAL8 CKB CEBPE METTL9 DAD1 VNN2 PLD4 DNASE1L3 PDIA3 RPL10A SRGN PRDX5 GIMAP2 SLC15A4 CHST12 DRAM2 SPN NUCLEOLIN PLAUR ZNF580 IMP3 GABARAPL2 ST3GAL2 SNRPB MKI67 RAP1B BATF3 DTX4 RPS6 RPL4 ALDH2 SGK1 H4C3 NDUFB9 CD177 LITAF TMEM8B POLR2I TSC22D4 CD48 RPS26 PSME1 CLN8 MRPL32 THBS1 GDI2 UBC ITM2C LRRC25 ARRB1 DCK STOM ATP5ME TXNDC17 APP NEURL1 EBPL HMGN5 TMED2 RNASEH2C RGS10 CDK2AP2 NBDY NDUFS5 MRPL33 TENT5A COPS9 PLEK CDKN1C TCN1 TMEM109 BAZ1A ARRB2 CFAP68 GLIPR1 AK2 ATP5MC1 LYZ OSTC IFNGR2 LTB
Column: 41421_2022_417_MOESM8_ESM.xlsx-degs_mye_cluster-Supplementary_Table_S7_DEGs_among_subclusters_in_myeloid_cells
Caption: subclusters, named pre-monocyte and pre-neutrophil (Fig. 5a, b; Supplementary Fig. S4a, b and Table **S7**)  Supplementary Table S7

Genes (112): GIMAP7 PIK3IP1 ARID5B RNF139 NOP10 AREG TNFAIP3 ZFP36L2 SIPA1 RPS26 CX3CR1 YPEL3 SFPQ GTPBP6 TXNIP FOS CD69 GLRX5 TOB1 DDIT4 TMEM259 CYBA RPS27A PTP4A2 ANKRD12 NFKBIA CXCR4 AHSP SYTL3 CITED2 H1-10 FKBP11 PTGER4 TMEM203 SYNE2 HLA-DPA1 NOSIP SRSF9 ETS1 S100A9 GIMAP1 HLA-DRA ZFP36L1 ARF6 NSMCE3 CEMIP2 NMT1 RBIS STUB1 CEBPD MMP24OS RPL21 TRAF3IP3 SSBP4 DUSP2 MT1E ID2 GLUL CTSG MT2A RPS29 TXNL4A DYNLL1 ATP5F1E UBC RPS15A CCL4 S100A8 MT1X GIMAP4 PABPC1 HERPUD1 HNRNPU FKBP5 CEBPB SLA LYZ ELANE CYTIP PIK3R1 SMAP2 KLF2 JUNB ZFP36 SARAF KHDRBS1 HLA-DPB1 AZU1 SRGN TSC22D3 DUSP1 UQCRB RPL34 CA1 KLF6 RGS1 GZMK CD74 CCL5 MPO HLA-DRB1 PRF1 PRDM1 RPS2 BTG1 PRTN3 PNRC1 VIM SOCS1 TNFSF8 LEPROTL1 MZT2B
Column: 41421_2022_417_MOESM7_ESM.xlsx-degs_nkt_Group-Supplementary_Table_S6_Overall_DEGs_of_lymphoid_cells_except_B_cells_before_and_after_G-CSF_administration
Caption: immunosuppression such as SOCS138, TSC22D3, ZFP3639, and DUSP2 (Supplementary Figs. S2c–h and S3, Table **S6**)  Supplementary Table S6

Genes (55): RPS29 S100A9 TSC22D3 ZFP36L2 HEXB MT2A TXNIP SRGN TMEM259 ARF6 RPS2 JUNB GADD45A CCSER2 SOCS1 HNRNPU GTPBP6 NOP14 MALT1 RPS15A DEXI RPL34 LYZ EEF2 PTGER4 ATP5F1E PIK3IP1 IL7R TRIM28 CXCR4 RPS27A SFPQ TMEM203 S100A8 ELANE AZU1 TYMP PRTN3 RPL37A AREG RPS26 CD69 PABPC1 MZT2B TNFSF8 SARAF TOB1 GIMAP7 NKG7 TNFAIP3 CYTIP GSPT1 PNRC1 MPO DDIT4
Column: 41421_2022_417_MOESM7_ESM.xlsx-CD4_naive1-Supplementary_Table_S6_DEGs_of_CD4_naive1_before_and_after_G-CSF_administration
Caption: immunosuppression such as SOCS138, TSC22D3, ZFP3639, and DUSP2 (Supplementary Figs. S2c–h and S3, Table **S6**)  Supplementary Table S6

Genes (91): BIRC3 HSPA5 BTG1 ZFP36 ANXA1 CTSG STUB1 FTH1 TXNL4A RBIS CITED2 PIK3IP1 RPS26 AREG GTPBP6 SMAP2 RIPK2 GIMAP7 RPL37A RGS1 NFKBIA JUN RPL23 SSBP4 LEPROTL1 RPS2 CXCR4 AP3M2 MPO JUNB TXNIP TOB1 AZU1 PTGER4 RPS3A UQCRB VSIR PBXIP1 HLA-A SRGN PIK3R1 SOCS1 RPN2 S100A8 ZFP36L1 KHDRBS1 HNRNPU DYNLT1 RPL34 ATP5F1E RPS16 IL7R HLA-C EZR YPEL3 GNLY CH25H RPS15A LYZ EEF2 PRDM1 UBL3 GLUL SARAF S100A9 MZT2B DDIT4 NOP10 TSC22D3 ANXA6 RAB22A RPS29 CA1 RPL21 KLF2 VIM PRTN3 CREM TNFAIP3 PTGER2 MTFP1 MT2A TNFSF8 CD69 FKBP5 HMGB2 ELANE HLA-B SFPQ PABPC1 ZFP36L2
Column: 41421_2022_417_MOESM7_ESM.xlsx-CD4_naive2-Supplementary_Table_S6_DEGs_of_CD4_naive2_before_and_after_G-CSF_administration
Caption: immunosuppression such as SOCS138, TSC22D3, ZFP3639, and DUSP2 (Supplementary Figs. S2c–h and S3, Table **S6**)  Supplementary Table S6

Genes (86): RPL21 S100A9 AZU1 ARHGDIB CA1 CST3 JUNB ZFP36L2 AREG RPL29 TSC22D3 IER2 SAFB2 UQCRB RPS3A NFKBIA PABPC1 CD52 TMEM203 TNFAIP3 LEPROTL1 DDIT4 RPS17 RPL37 CEBPD RPS26 TNFSF8 TXNIP RPL28 MPO STUB1 RPS12 MCL1 SRGN SARAF SYTL3 GIMAP7 PTGER4 MMP24OS ARRDC2 CTSG PIK3IP1 RPS15A RASAL3 HLA-B RPL34 SRSF9 PPP2R5A S100A8 ATP5F1E EEF2 ARF6 RPS2 HLA-C RPS21 LYZ RPL39 RPL37A CEBPB FKBP5 DUSP2 SOCS1 CREM RPS16 CD69 ZFP36 UBC RPS10 CXCR4 MZT2B ELANE RPS18 SFPQ RPL38 RBIS RPS29 PRTN3 MT2A BTG1 CYTIP HLA-A RPS27A PRDM1 BLVRB RGS1 ID2
Column: 41421_2022_417_MOESM7_ESM.xlsx-CD4_naive3-Supplementary_Table_S6_DEGs_of_CD4_naive3_before_and_after_G-CSF_administration
Caption: immunosuppression such as SOCS138, TSC22D3, ZFP3639, and DUSP2 (Supplementary Figs. S2c–h and S3, Table **S6**)  Supplementary Table S6

Genes (45): SRGN TMA7 RPS15A AREG RPS29 PABPC1 ATP5F1E FKBP5 CYTIP TSC22D3 AHSP NFKBIA PRTN3 ELANE CD74 CA1 PRDM1 CCL4 EEF1A1 S100A8 DUSP2 TXNIP BTG1 SOCS1 MPO TNFAIP3 MZT2B TMEM259 DDIT4 CXCR4 RPS2 IL7R EEF2 ZFP36 GIMAP7 UQCRB LYZ AZU1 STUB1 S100A9 CTSG SARAF PNRC1 ZFP36L2 FTH1
Column: 41421_2022_417_MOESM7_ESM.xlsx-CD4_effector_CCL5-Supplementary_Table_S6_DEGs_of_CD4_effector_CCL5_before_and_after_G-CSF_administration
Caption: immunosuppression such as SOCS138, TSC22D3, ZFP3639, and DUSP2 (Supplementary Figs. S2c–h and S3, Table **S6**)  Supplementary Table S6

Genes (47): SYNE2 BTG1 CXCR4 MPO RPS15A ATP5F1E AREG ZFP36L2 TOB1 PABPC1 RNF139 SARAF LAPTM5 NFKBIA PRDM1 NENF PIK3IP1 SRGN FTH1 MT-CYB LYZ TXNIP AZU1 KLF2 SYTL3 ZFP36 S100A8 ELANE RBIS UQCRB RPL34 TNFAIP3 BIRC3 RPS26 SSBP4 SOCS1 PRTN3 TSC22D3 PTGER4 RPS2 STT3B S100A9 GIMAP7 MT1X MZT2B TMEM203 RPS29
Column: 41421_2022_417_MOESM7_ESM.xlsx-CD4_effector_CCR6-Supplementary_Table_S6_DEGs_of_CD4_effector_CCR6_before_and_after_G-CSF_administration
Caption: immunosuppression such as SOCS138, TSC22D3, ZFP3639, and DUSP2 (Supplementary Figs. S2c–h and S3, Table **S6**)  Supplementary Table S6

Genes (51): HLA-C GLUL RPS15A TOB1 SARAF RPS2 PDCD7 TSC22D3 XRCC6 RPL38 UQCRB TXNIP MT-CO2 PIK3IP1 LYZ YPEL3 MPO YBX1 RPS26 EEF2 PABPC1 KLF2 RPS29 CYTIP CXCR4 ZFP36L2 PRTN3 ATP5F1E GTPBP6 CTSW MZT2B ID2 ELANE S100A8 EIF4B FBXO32 S100A9 CD69 SRGN LEPROTL1 ZFP62 TNFAIP3 DDIT4 SRSF9 SFPQ RPS27A TXNL4A CTSG AZU1 YBX3 RPL34
Column: 41421_2022_417_MOESM7_ESM.xlsx-CD8_naive-Supplementary_Table_S6_DEGs_of_CD8_naive_before_and_after_G-CSF_administration
Caption: immunosuppression such as SOCS138, TSC22D3, ZFP3639, and DUSP2 (Supplementary Figs. S2c–h and S3, Table **S6**)  Supplementary Table S6

Genes (84): ZFP36 GNLY RPL21 S100A8 SRGN CEBPB TMEM259 RPS27A CRTAM PRDM1 RGS1 BTG1 H1-10 AZU1 CYBA UQCRB TSC22D3 HLA-A ETS1 SIPA1 LEPROTL1 CCL4 PABPC1 PNRC1 PRTN3 TMSB10 TXNIP SMAP2 DDIT4 LYZ ZFP36L2 RPS29 TSPYL2 HBA2 NSMCE3 RPL34 S100A9 CYTIP MPO CA1 RPS26 RPS15A NFKBIA CREM STUB1 EMP3 FKBP5 JUNB TBX21 RPS10 PIK3R1 ELANE GZMK GIMAP7 RPS16 SLA CD52 SRSF9 TXNL4A SYTL3 SFPQ HLA-B SIAH2 ARF6 RPS2 BCL2 DUSP2 CEMIP2 PIK3IP1 CXCR4 MZT2B ZNF331 TNFSF8 AREG UBC DUSP5 CD74 TMEM203 SOCS1 ATP5F1E MMP24OS CTSG RNF139 SARAF
Column: 41421_2022_417_MOESM7_ESM.xlsx-CD8_effector_CD69-Supplementary_Table_S6_DEGs_of_CD8_effector_CD69_before_and_after_G-CSF_administration
Caption: immunosuppression such as SOCS138, TSC22D3, ZFP3639, and DUSP2 (Supplementary Figs. S2c–h and S3, Table **S6**)  Supplementary Table S6

Genes (65): CXCR4 SOCS1 IFNG TXNIP TMEM259 SIPA1 S100A8 RPL21 SSBP4 ELANE FKBP5 RPL4 PRTN3 NOP10 CYTIP PNRC1 LYZ DUSP2 RPS2 ZFP36 USF2 PIK3R1 IL7R ATP5F1E PRDM1 CRIP1 SRGN PPP2R5A EIF3L MZT2B RAB22A SRSF9 RPLP0 SMAP2 RGS1 H1-10 SYTL3 RPS26 S100A9 BTG2 HERPUD1 DDIT4 CTSG CX3CR1 KLF2 PLIN2 CD52 PABPC1 MPO RPS29 BTG1 GIMAP7 PRF1 CEBPB NSMCE3 CALM1 TSC22D3 GLRX5 UQCRB SRSF3 YPEL3 ZFP36L2 CCL4 TMEM203 YPEL1
Column: 41421_2022_417_MOESM7_ESM.xlsx-CD8_effector_GZMH-Supplementary_Table_S6_DEGs_of_CD8_effector_GZMH_before_and_after_G-CSF_administration
Caption: immunosuppression such as SOCS138, TSC22D3, ZFP3639, and DUSP2 (Supplementary Figs. S2c–h and S3, Table **S6**)  Supplementary Table S6

Genes (35): ZFP36 RPS3A LYZ CD69 ELANE TSC22D3 PRTN3 PNRC1 RPS27A NFKBIA MZT2B RPS2 RPS29 MT2A ATP5F1E AZU1 SRGN BTG1 RPL37A HLA-B ZFP36L2 TMA7 MPO RPS17 CEBPD RPL34 RPS15A S100A9 PIK3IP1 TXNIP DUSP2 RPS28 CXCR4 ID2 CTSG
Column: 41421_2022_417_MOESM7_ESM.xlsx-CD8_effector_RORC-Supplementary_Table_S6_DEGs_of_CD8_effector_RORC_before_and_after_G-CSF_administration
Caption: immunosuppression such as SOCS138, TSC22D3, ZFP3639, and DUSP2 (Supplementary Figs. S2c–h and S3, Table **S6**)  Supplementary Table S6

Paper: PMC9217915 (part 2 of 2)
